Gene lists read by software from the paper's tables and supplementary files (Rummagene). Names were converted to human gene symbols, whatever the organism studied; row order is not kept.

Genes (13): ADA2, BRIP1, FANCA, FANCD2, FANCE, FANCG, LIG4, NAF1, NBN, PRF1, SBDS, TERT, TINF2
Column: 44313_2026_182_MOESM1_ESM.docx-4-Gene

Paper: PMC13631168
